Paper: PMC11296256
Source: Rummagene, which extracts columns of genes from supplementary tables. Genes are given as human symbols even where the study used another organism, and not in the table's order.

Column: main.nxml-Table_1-Primer_ID
Genes (10): GAPDH IL15 IL17A IL21 IL4 IL5 IL6 IRF1 OAS1 SOCS3
